Paper: PMC11600202
Gene lists read by software from the paper's tables and supplementary files (Rummagene). Names were converted to human gene symbols, whatever the organism studied; row order is not kept.

Column: ADVS-11-2402600-s001.docx-0-Gene_names
Genes (18): A2ML1 ALOX12B BLMH CST6 DSC1 DSC3 DSP ENO1 GAPDH HAL HNRNPU KPLCE KPRP PKM TGM1 TGM3 TPI1 WFDC12
